Paper: PMC3329635
Source: Rummagene, which extracts columns of genes from supplementary tables. Genes are given as human symbols even where the study used another organism, and not in the table's order.

Column: v1.xml-Table_1-Unnamed_0
Genes (34): ADAMTS14 CCL4 CEL CES1 CFH CLPS CNR2 DAZL DMBT1 EBF3 FOXC1 GHR GSTT2 HYLS1 IRF4 IRS2 IRX1 KRT34 LPA LY9 MCTP2 MGAM MUC20 MUC4 NAIP NBAS NBEA PIK3CA PITX1 PRKRA PRSS2 RHD SKI TPPP
